Paper: PMC2762274
Source: Rummagene, which extracts columns of genes from supplementary tables. Genes are given as human symbols even where the study used another organism, and not in the table's order.

Column: v1.xml-Table_3-Gene_symbol
Genes (16): MT1E, SPTLC2, GCH1, PML, IFIT3, ZCCHC2, MT1H, TREX1, IFI44, USP18, IRF7, LGALS3BP, TAP1, NFIL3, PARP12, FAS
